Gene lists read by software from the paper's tables and supplementary files (Rummagene). Names were converted to human gene symbols, whatever the organism studied; row order is not kept.

Genes (43): ABCC5 PABIR1 ACOX1 MAPKAPK2 ELL2 SLC29A4 SH3GL3 MNT TCIRG1 MORN2 GMEB2 ZNF141 ZDHHC5 ZSCAN18 RPS27 MAP3K6 CMPK2 SRM CFAP157 RBM42 PIGZ FUCA1 LYPD5 KDM2B TRPC4AP GLUD1 SYPL1 CEP57 REP15 GOLGA3 ERBIN METTL8 LDAF1 TARS2 ATP11C NXT1 SDF2 PCDHB15 TBK1 ENPP4 PGAM5 ERG28 GANC
Column: 7945884.f3.pdf-175-ENSG00000164961
Caption: Table S3: information for the RNA-seq of dBET57 in this study  Click here for additional data file

Genes (38): DENND2A QPCTL C5orf24 RPL8 FYCO1 TJAP1 FBXO31 GPR35 ZBED8 SNAI1 DNAJC25 SLC35F6 LBH ZNF668 APBB3 MBD4 NBPF14 SLC35G1 CNP SLC9B1 HLA-E TP53TG3E DOCK1 SHC4 RYK AGFG1 ARMCX5 FAM229B NDUFAF6 CLTC CS RFXAP CAVIN4 TUT1 PACRG TM2D3 CYB5R5 ARHGDIB
Column: 7945884.f3.pdf-176-ENSG00000164758
Caption: Table S3: information for the RNA-seq of dBET57 in this study  Click here for additional data file

Genes (39): HEXIM2 EMC7 ENOX2 NPIPA7 FNDC4 SPAST DGCR6 DHRSX SERHL2 NBEAL2 CHRNA10 MAP4K2 ZNF189 GTF2B LIMS1 PRPH ILKAP METTL25 ZMYND11 ARMC7 OPN1SW GABBR1 PARP2 TIMM21 MBOAT1 PGAP2 CPEB1 AGO4 TDRD7 TMEM183A TTC13 RPS12 SPMIP5 LCTL SGSM1 CADM2 SLC18A2 CPTP DPF2
Column: 7945884.f3.pdf-177-ENSG00000227046
Caption: Table S3: information for the RNA-seq of dBET57 in this study  Click here for additional data file

Genes (31): RASSF2 NCBP3 AP1AR EIF4EBP3 SDE2 MAP2K4 PRKCA FICD PDE12 HAPLN2 PRXL2C CYB5R4 ENO1 GCFC2 RAB3A CCDC61 DLG5 NEMF KRIT1 AMN1 ZNF483 TRIP4 FAM161B FCSK RNPEP RTBDN ZNF625 SPR RGS17 YES1 ZNF573
Column: 7945884.f3.pdf-178-ENSG00000277953
Caption: Table S3: information for the RNA-seq of dBET57 in this study  Click here for additional data file

Genes (36): AP3B1 CEBPA ATP5F1D NHSL3 KLHDC10 ZNF229 SLC40A1 PRPS2 GCN1 NANOS3 ZNF19 FMNL2 BCKDK ATG7 PSMA1 SOBP SIRT7 ACSF2 SNX32 CBY3 SPPL2B TRIM7 MAPRE3 KCNH3 GABARAPL1 ZNF407 RLF EML3 MYZAP CSKMT PFN1 EEF1AKMT3 DCLRE1C NPIPA8 MTAP MSS51
Column: 7945884.f3.pdf-179-ENSG00000075043
Caption: Table S3: information for the RNA-seq of dBET57 in this study  Click here for additional data file

Genes (45): CCDC32 PTCH1 SLC25A51 GCNT2 AGAP9 FECH S100A13 EXOSC1 CHRNB1 TMEM258 SPC24 COX14 POP1 PDGFRA ZDHHC1 RGPD5 PLCL2 GPS1 ZSWIM9 HCN3 OGFOD2 EIF3M SRSF10 AURKA SPDYE1 ZNF692 CYC1 RPS8 YRDC IFITM2 PLGLB1 ZC3H11B CTSV GNG12 WDR86 NAPSA GPER1 TNNT1 TSLIG3B TTC17 MTFR1 C2orf66 ATP5MJ HOGA1 CLDN5
Column: 7945884.f3.pdf-180-ENSG00000145354
Caption: Table S3: information for the RNA-seq of dBET57 in this study  Click here for additional data file

Genes (35): IFI27L1 TSSK6 SH3BGRL3 PLXNC1 CDPF1 NRTN POMGNT2 PTBP1 NAA40 FJX1 ST7L CFAP184 MRPL17 HSD11B1L PCDHGA2 WDR45B NR6A1 TRDMT1 UQCRC1 POLI UBE2E2 AHCTF1 SENP2 SKIDA1 MTMR11 SS18 CHMP3 CCDC51 ZNF564 ARL4D PRORP ZNF383 FAM161A PFKL PCNP
Column: 7945884.f3.pdf-181-ENSG00000181991
Caption: Table S3: information for the RNA-seq of dBET57 in this study  Click here for additional data file

Genes (37): MIOS BRD7 H4C9 FDXR H4C16 PLEKHB1 GNMT HDGFL3 S100A16 AKAP11 TMPRSS9 METTL2B ADISSP LSM12 HENMT1 AATF DEXI MPLKIP ASCC3 C16orf95 AGPAT1 CENPW ZNF620 RPUSD1 YJU2B BRME1 CREBL2 RYBP TSLIG3A SHMT1 SS18L2 ALG14 TRMT10B KLHDC9 KDM8 PPIL4 MGMT
Column: 7945884.f3.pdf-182-ENSG00000140995
Caption: Table S3: information for the RNA-seq of dBET57 in this study  Click here for additional data file

Genes (41): ZNF628 ARV1 PHKG2 COL13A1 HINT1 REEP5 PPP1R16A RIPOR1 BAG2 AMY2B TBC1D2 FTCDNL1 SLC52A2 MED10 RNF146 PNPT1 ARL14EP H3-7 NAT9 BICDL1 RPRD1B SNX22 DHX30 HERC4 FAM171A1 COQ10B IPO8 CEP89 ACOT8 HIRIP3 TMED10 RUVBL1 TNRC18 GUCA1A MAP3K9 PPAT PLD3 TRAPPC2L RPS10-NUDT3 KIFC2 FOXD4
Column: 7945884.f3.pdf-183-ENSG00000108064
Caption: Table S3: information for the RNA-seq of dBET57 in this study  Click here for additional data file

Genes (33): ASL DPF3 TSPAN4 EML2 ZSCAN20 LOC127814297 MXD4 TMBIM1 YTHDC2 ZFYVE28 DEPP1 MFHAS1 DECR1 TM7SF2 KIAA1958 NGDN GRM6 LAMTOR2 LRRC24 AKR7L TPK1 MRPL28 EGLN2 GPX3 HESX1 H2AC17 GADD45B NLRX1 GOLGA6L9 HSPA14 NPAS1 ARPC1B RNF181
Column: 7945884.f3.pdf-184-ENSG00000275763
Caption: Table S3: information for the RNA-seq of dBET57 in this study  Click here for additional data file

Genes (32): KIAA0930 VAMP7 RFK RNF125 CDC40 ZFP2 APLF RELB ZNF696 ACTL6B ATF7-NPFF PLPP6 HADHA ARID3B AFF4 CCDC183 REC8 CLTA TP53TG3 TMTC1 ATRIP ITPRID2 FADD ZNF284 NDUFV3 BRD10 SLC41A1 MSRB1 UGP2 CCDC117 ZDHHC11 ZNF583
Column: 7945884.f3.pdf-185-ENSG00000135842
Caption: Table S3: information for the RNA-seq of dBET57 in this study  Click here for additional data file

Genes (33): DNAJC10 TBPL1 MZF1 FOXN2 LRRC8B MTHFSD DNAAF2 NDUFC1 PPCS STK17A POLQ RUBCN SMARCD3 TYSND1 PYM1 CIB2 EIF3C MBD5 PLBD1 PTK2B KMT5C TCFL5 SEC61B TXN2 GFM1 NAA38 CSPP1 RHPN1 DCUN1D4 TTC9C ACHE VPS9D1 STRN3
Column: 7945884.f3.pdf-186-ENSG00000140993
Caption: Table S3: information for the RNA-seq of dBET57 in this study  Click here for additional data file

Genes (40): SLC25A28 TCHP KRAS LHPP TSR3 RRAGB GPRC5B RAB36 UBR1 NCALD GPR158 TLCD1 IFT88 PPP1R14B NLK FAM168A SLC25A34 GRB10 DNAJC25-GNG10 AXIN2 ALDH1L1 KLHL20 FAM219B CCT4 CSTPP1 ENDOV ZNF670 SAP30 UBE2F PBDC1 RAPGEF1 RPL36AL LMBRD1 CCDC142 USP39 VKORC1 SMIM7 IGFBPL1 TEP1 SLC41A3
Column: 7945884.f3.pdf-187-ENSG00000196747
Caption: Table S3: information for the RNA-seq of dBET57 in this study  Click here for additional data file

Genes (35): SLFNL1 FAAH ATP6V1B2 BAD AK1 SMIM8 DCST1 LRFN3 FDX1 IDNK LRRC37B STRAP DRC2 COA3 RPL15 NT5DC3 ZNF543 ZDHHC24 BTAF1 SLC41A2 LPCAT3 NAA35 GTF3C3 LRRC4 GALNT7 MEIOB RPA1 RAP2B ZNF354B EPG5 GGACT TJP2 FAM110A OSBPL2 ITSN1
Column: 7945884.f3.pdf-188-ENSG00000055044
Caption: Table S3: information for the RNA-seq of dBET57 in this study  Click here for additional data file

Genes (30): CCDC184 ATAD1 SIRT6 TTI2 AMER3 IGFBP6 CEP76 PITPNB ALDH3B1 MEMO1 ZSWIM3 ZNF433 ACTR1B STX5 ITGA3 ZNF764 ADRA2A HDAC11 TTC31 CAMK2N2 PPP4R1 IPO4 ZNF264 HLA-A FRS3 C1orf226 RASL11A PTCD2 TMEM9 IRX5
Column: 7945884.f3.pdf-189-ENSG00000270189
Caption: Table S3: information for the RNA-seq of dBET57 in this study  Click here for additional data file

Genes (36): FMNL3 C16orf46 DNHD1 C14orf93 ZNF814 RANBP2 UFSP1 AMIGO3 TMEM107 ABT1 DPH6 DMPK HSPA4L MORN3 PPP1R35 TIGD1 CSNK1A1 PLRG1 SIK3 PGGT1B C1D EME2 POLN LNP1 AVPI1 DUSP14 DMTN ZNF518A SYBU APOBEC3D NAA80 FXN LMCD1 IMPACT DTD2 MUTYH
Column: 7945884.f3.pdf-190-ENSG00000139832
Caption: Table S3: information for the RNA-seq of dBET57 in this study  Click here for additional data file

Genes (36): ARID5B CISD3 CCDC9 TRMT5 PCNX4 IL17RB SOCS4 PRELID1 ADPRHL1 COPG1 CEP104 SRSF9 GJC2 SALL2 KLHL15 NIFK IL20RB LRRC39 WWTR1 CXCL12 NME6 TET2 CKS1B METTL13 RPP40 PLIN3 ECD UBP1 FAM227B KCNB1 ZBTB34 RABGAP1L TUBA3D ZNF430 MOAP1 SPRYD4
Column: 7945884.f3.pdf-191-ENSG00000274726
Caption: Table S3: information for the RNA-seq of dBET57 in this study  Click here for additional data file

Genes (31): SHLD1 IDE ACTR3B ATAT1 HERC2 PPM1A KRABD2 THNSL2 PRMT3 CCNQ NR1I3 AEBP2 POLR2I SLK CGRRF1 CPLANE2 WRAP73 PRDM15 ZNF185 RRBP1 NDUFS8 SPRTN GCK TRMT2A MAPRE2 USP48 APOBEC3G C6orf47 NXT2 GGA3 BSCL2
Column: 7945884.f3.pdf-192-ENSG00000135838
Caption: Table S3: information for the RNA-seq of dBET57 in this study  Click here for additional data file

Genes (45): NUP58 ULK4 IQCK INCA1 TSKU METRN ZNF655 TRIP11 MOB3C MED16 ATP6V0A2 UGGT2 LOC122539214 SLC45A3 IKBKG TRAF1 TMEM150C ELP5 MORF4L2 POT1 FBXO36 MPP2 SCAP BRK1 MKNK1 SLC66A1 PARN RMDN3 CRYGS ANKRD36B CSTF1 MARCHF1 ZDHHC3 MRPS15 CCDC154 CBX5 ZNF660 UNC119B EMC4 AP1S1 GLTP MPI MMP17 CBR1 POP7
Column: 7945884.f3.pdf-193-ENSG00000163377
Caption: Table S3: information for the RNA-seq of dBET57 in this study  Click here for additional data file

Genes (38): OTUD1 RAPH1 RTN4IP1 EBLN2 ANKRD13C UBXN4 FRMD4B ACTR8 KLHL25 TRIM73 TBC1D12 FLT3LG RHBDL3 LAG3 SPATA46 COL6A2 ACTR3 RSPRY1 DIABLO FRS2 ZDHHC9 APPL1 SCARB1 POLR1H CEMIP MSH3 VWCE ABHD14A ATP6V1G2 STX6 PCDHA1 PNPLA7 CATSPERH KLHDC3 LIG3 PXK MCMDC2 SUDS3
Column: 7945884.f3.pdf-194-ENSG00000108091
Caption: Table S3: information for the RNA-seq of dBET57 in this study  Click here for additional data file

Genes (31): LUC7L3 PCDHB14 CSNK1D C1GALT1C1 SRRM5 CHLSN HDHD3 KCTD20 RAB39A FRA10AC1 VPS13C FASTKD5 MKRN1 NUDCD2 ARID5A STK32C TUBGCP4 ERCC6 ZDHHC8 CEP44 TRPM4 TSR1 CEL SAXO4 PTGS1 POLR3G EFR3A ERCC6L2 GPR180 FMR1 QARS1
Column: 7945884.f3.pdf-195-ENSG00000255339
Caption: Table S3: information for the RNA-seq of dBET57 in this study  Click here for additional data file

Genes (37): MPHOSPH10 TRIM32 NAA60 NPIPB6 APBB1 MAPK13 HFM1 NATD1 RAD1 TFPT PMS2 ANAPC16 PRSS35 MRPS18C PLEKHM3 ANKRD36C DNAJC19 CKAP4 RBM18 RAPGEF6 BOD1L1 PHACTR3 ERI3 UBE3A STK35 RTRAF UBL3 HS3ST3B1 PRRC1 TMEM123 ZNF613 MED24 SMARCC1 RCC2 CKMT2 SLC10A5 LARP4
Column: 7945884.f3.pdf-196-ENSG00000213988
Caption: Table S3: information for the RNA-seq of dBET57 in this study  Click here for additional data file

Genes (29): PARPBP PELI1 ZNF557 TBCK MITF RCAN1 PLXND1 AP5Z1 PUS10 TOMM70 STRADB LYSET NAIP ZNF280D PDCD2L PCMTD1 EIF2D ZNF277 LRRC1 ANKAR AKAP5 FAM156B LAMB2 CHCHD3 JPH3 MORN4 TOX2 CARD19 BLVRB
Column: 7945884.f3.pdf-197-ENSG00000240389
Caption: Table S3: information for the RNA-seq of dBET57 in this study  Click here for additional data file

Genes (31): CDKL1 ITGA6 TSLIG2 CCDC93 PLA2G6 ZNF410 ZNF501 CAPN15 XTBD1 STAM AFAP1L1 UBR2 YBEY QTRT2 PALB2 SEC22C AZIN2 PHKG1 DTNB PRKCI E2F4 GAMT MYEF2 BOLA2B AHNAK ZBTB26 EIF3I ALG10 TTLL11 TIPE1 LOC389831
Column: 7945884.f3.pdf-199-ENSG00000101349
Caption: Table S3: information for the RNA-seq of dBET57 in this study  Click here for additional data file

Genes (38): TUSC1 MEN1 FAM131A PTP4A3 BLOC1S1 PRRX2 ADGRF3 ZNF827 CTSA LIG4 ZC3H13 SGTB FEM1B LETM1 SPATA25 VPS4B FAM110B POM121 NMNAT2 CDK10 HHEX LINGO4 SNAPC1 BBS9 PRPSAP1 EPS15L1 TECPR1 DGCR6 LOC102724594 CUL5 RIF1 PHC3 RSPH4A GON4L CCNP C1orf35 WBP2 CCDC186
Column: 7945884.f3.pdf-200-ENSG00000144583
Caption: Table S3: information for the RNA-seq of dBET57 in this study  Click here for additional data file

Genes (39): ERCC4 PCDHB2 EID2 STARD9 PTH2R STAM2 PIGL CDYL KRTCAP3 ESS2 MTX1 ZNF607 SOX6 KAT8 RALBP1 AK9 MMS22L HMCES TRUB2 ZBTB14 DEGS1 MAGOHB ZC2HC1C CCDC97 TRIAP1 DTX2 C9orf43 DCPS TMEM120B NBPF19 ANG XRN1 PEX11A IGSF21 HARS2 NIPSNAP3B TSG101 MAN2A1 PPP2R3C
Column: 7945884.f3.pdf-201-ENSG00000172009
Caption: Table S3: information for the RNA-seq of dBET57 in this study  Click here for additional data file

Genes (33): ZNF221 KIF5C EGLN1 VN1R1 KCTD3 ZNF230 ATXN7L1 UQCC2 CLIC4 GRID1 EGR3 TMED5 PHF1 TBC1D32 MAGIX ZDHHC18 COQ5 SLC71A1 HOXD3 TNFRSF13C RBM4 LHFPL6 B3GNT2 PRPSAP2 GMPR JPH1 PCDHGA9 DIS3L2 MINK1 RGS14 TIGD4 TPRG1 ZNF304
Column: 7945884.f3.pdf-202-ENSG00000258359
Caption: Table S3: information for the RNA-seq of dBET57 in this study  Click here for additional data file

Genes (34): BMERB1 MMUT PCDHB13 SEZ6 NR1H3 SBDS TAPBPL NRM TMUB2 HELB PLAC8L1 JOSD2 DRG2 VSTM2L PON2 MAGED4 TMEM43 YPEL4 RBM48 ELL3 VCF1 MEIOC SOS2 SGK2 CACHD1 SCO1 ZNF283 UQCRFS1 HRAS SNW1 CX3CL1 ZNF540 ZNF671 PRKD2
Column: 7945884.f3.pdf-203-ENSG00000109111
Caption: Table S3: information for the RNA-seq of dBET57 in this study  Click here for additional data file

Genes (30): RBMX2 KRT18 WNK3 GJC1 MAGOH FKBP14 SLFN11 ZNF658 TMEM140 VSIG10 GNPAT MATCAP2 LHX4 ZNF593OS AIRIM KCNIP3 EHMT1 SNX25 NT5DC2 ATP6V1E2 PRR12 PSTK TBX6 U2AF2 ARHGAP28 LCP1 CCDC125 WDR73 ENTPD6 SNX21
Column: 7945884.f3.pdf-204-ENSG00000226803
Caption: Table S3: information for the RNA-seq of dBET57 in this study  Click here for additional data file

Genes (36): TMSB4Y GAP43 MIEN1 NEDD4L ARPP19 ZPR1 CAPN10 HSD17B1 PAPSS2 PSMA2 SNX15 ZC3HAV1 DAGLA GEMIN8 RRS1 PSMD11 ZNF799 SH3RF1 RPS26 THSD1 HTRA1 CEP41 CCNL1 DOP1A KLHL18 ARL6IP5 VDAC1 KBTBD2 FANCG POLDIP2 LYRM4 UPF1 HIC2 RBBP6 WDFY1 MTMR7
Column: 7945884.f3.pdf-205-ENSG00000260317
Caption: Table S3: information for the RNA-seq of dBET57 in this study  Click here for additional data file

Genes (34): NIPAL1 MARCHF3 DHRS12 CELF3 GAS2L1 BIVM MYT1 SMIM10L1 ARHGEF10 PBRM1 TMEM94 ABHD1 LRRIQ3 HDDC3 UBE2R2 SP2 STXBP3 TMEM54 MRPL2 COA8 DHX57 TAGLN SCAF4 RAB11B NKX6-1 CCDC169 DESI2 BAIAP2L1 ZNF484 SELENOS SLC25A45 SAMM50 YAE1 RNFT2
Column: 7945884.f3.pdf-206-ENSG00000277564
Caption: Table S3: information for the RNA-seq of dBET57 in this study  Click here for additional data file

Genes (40): MNAT1 NRL ATP6V0B GALNTL6 FAM24B SORCS1 GGPS1 LOC102724200 UNKL UBXN11 CTU1 ASAP1 CACNG2 PPM1N ZNRD2 ANKRA2 SPSB1 ATG16L2 PAX5 GPD1L CLNS1A TCN2 GNS MRPL12 MRPL33 IFT74 ELAPOR1 NXPH4 ZDHHC6 GPT THAP9 MYD88 ARPC4-TTLL3 MED28 ZNF763 UMAD1 DNAJC5 DPP9 UHRF2 PSMC4
Column: 7945884.f3.pdf-207-ENSG00000101997
Caption: Table S3: information for the RNA-seq of dBET57 in this study  Click here for additional data file

Genes (36): S100B ACTR3C CITED4 C15orf61 SLC22A4 GPR137B RNF19B TZMP1 H2AC14 FAM156A HACD1 PEDS1 SCAPER FGF22 MKNK2 DDX20 CTSB FSD1L GPLD1 DLX6 RPE EAPP EFHD2 DOK6 CRABP1 EMID1 PLAC9 TMLHE NSUN6 PTGES3L PRUNE1 MYOT ERVW-1 WDPCP CEP120 ZBTB17
Column: 7945884.f3.pdf-209-ENSG00000105486
Caption: Table S3: information for the RNA-seq of dBET57 in this study  Click here for additional data file

Genes (33): KCNA3 ANKS1A ZNF76 SUCO C10orf95 CMTM7 RCL1 PAFAH2 RRAD PTPN3 NDUFB4 NSMCE3 GRK4 SH3PXD2A MCTS1 GLI1 SLC33A2 ERMP1 GREB1L NLRC4 ZNF675 MUS81 INPP5E WFS1 GRINA TBC1D19 HAUS6 CARD8 THBS3 POLR3A HOXD1 PWP2 ATP5MC1
Column: 7945884.f3.pdf-210-ENSG00000112787
Caption: Table S3: information for the RNA-seq of dBET57 in this study  Click here for additional data file

Genes (30): IFT46 ABCB6 TBC1D24 ZNF227 METTL18 TMEM168 BICRAL TBCA RNASEH2B HINFP MRPL47 CUX2 PLCXD2 DRG1 SPCS3 IFT20 SELENOH TBC1D3C ARHGEF37 TAB1 HSD17B12 TMEM160 KATNAL2 ZNF274 NSL1 MRPL14 COL9A3 SPDYE3 PJVK ABCD4
Column: 7945884.f3.pdf-211-ENSG00000279059
Caption: Table S3: information for the RNA-seq of dBET57 in this study  Click here for additional data file

Genes (39): MXRA8 PYGM ZNF577 PFKFB1 RAB5B CDNF SAMD1 MTSS1 NKAPD1 DPM3 STON2 EFNA4 ZNF429 ZNF253 C10orf88 CCDC85C LRIG2 STX8 FAH NDUFA10 NDRG4 NUDT13 CYP27A1 NPIPB12 FAM241B TBC1D3 NUTM2B SNAPC5 SEC24B FLNB CCDC57 MAIP1 MPC1 ZFAND1 CDR2 RBP5 CLASP1 ELF1 SGCZ
Column: 7945884.f3.pdf-212-ENSG00000152705
Caption: Table S3: information for the RNA-seq of dBET57 in this study  Click here for additional data file

Genes (33): LHFPL4 TOMM22 DNAJA3 SMARCC2 PYCR2 ANKRD54 SP110 CFAP251 OTUB1 CUL9 MAGT1 ICAM5 RFX2 ZAR1 ARTN SOX15 ZSCAN16 IMMP1L CENPV RBAK PHF8 TNFSF9 SPINDOC NUFIP1 TEX22 SLC43A2 TOMM6 PUS7 SETD1B TBCB KXD1 C1QL4 MBIP
Column: 7945884.f3.pdf-213-ENSG00000170412
Caption: Table S3: information for the RNA-seq of dBET57 in this study  Click here for additional data file

Genes (36): NAAA ODAD3 PANK4 TOP1 NOL4 MED4 CAB39 RARRES1 GPRASP2 SEPTIN4 RGPD8 CASP8 GORASP1 FBH1 CFAP45 CHMP2A POMP HEATR4 EFCAB11 RASA4 DHX32 RBM15 PPP1R8 FGD1 AK7 JAK2 PGAP1 CABLES2 KLHL7 BST1 NDST2 TSLIG3C SLC16A9 RPL13 MRPL36 WDR62
Column: 7945884.f3.pdf-214-ENSG00000183621
Caption: Table S3: information for the RNA-seq of dBET57 in this study  Click here for additional data file

Genes (31): CXCR4 ATP6V1F ATP1A3 TESK1 EIF5A SPATA33 ZBTB33 MAT2B FIRRM CSF1 H3C4 RHOT1 TMEM164 EFNA2 LSP1 NOC4L CDC25A YAP1 NEDD8-MDP1 JAKMIP1 TCERG1 VPS53 TDP2 MB21D2 PRELID3A RBMXL1 HSPBP1 WHAMM VCF2 CD27 MRPS31
Column: 7945884.f3.pdf-215-ENSG00000137312
Caption: Table S3: information for the RNA-seq of dBET57 in this study  Click here for additional data file

Genes (40): MBLAC2 TMEM237 PIGN ZNF302 SMO RUNDC1 ZNF337 SPIDR SMURF1 TCEAL9 GLYCTK SEMA3B LRFN4 ATP6V1B1 CAMKK1 TMEM243 ZNF57 ASB8 ZNF614 SLC35E1 LONP2 H2AC7 MCM5 DIP2A P2RX6 TRIM13 RABGAP1 ZNF420 GOT1 ZNF155 OXCT1 RRP8 AMDHD2 BLZF1 CCDC171 RNF25 BRAT1 BATF3 DUSP28 ANO6
Column: 7945884.f3.pdf-216-ENSG00000228283
Caption: Table S3: information for the RNA-seq of dBET57 in this study  Click here for additional data file

Genes (32): GPR157 CPXM1 WDR11 SSTR2 PAFAH1B1 GRM7 PTPN23 TRMU BTD TMEM39B BUD23 PIAS2 CDRT4 CFAP96 ATMIN LRP5 LIPA CCDC92B CST3 TSC22D4 CDKL5 LRRC37A3 RPP25 SGO1 SCAMP1 NUP98 BLVRA ENHO FAM185A ISG15 HSBP1 FDX2
Column: 7945884.f3.pdf-217-ENSG00000273873
Caption: Table S3: information for the RNA-seq of dBET57 in this study  Click here for additional data file

Genes (35): NTAN1 CDO1 CISH PLCD1 CUTC PRR4 CNFN ABLIM2 RRP9 XPO5 TPRA1 MTCL3 PPIP5K2 PLEKHA4 PARP10 CERKL ZNF132 RPP38 KIF3C MINAR2 UBAP1L GPR63 TMEM260 MTRF1 COL7A1 ADCY3 MYO15B ATP1A1 XKRX TIAL1 ESF1 LDLRAD4 STEAP1B PPM1E SFXN3
Column: 7945884.f3.pdf-218-ENSG00000277149
Caption: Table S3: information for the RNA-seq of dBET57 in this study  Click here for additional data file

Genes (31): RIC8B CENPL PCDHB9 ABCC1 FOXO6 C9orf40 ARPC3 PEX5L TMEM63B C17orf67 BLOC1S5 GALNT16 RAP1GDS1 PJA2 FAT3 TUFM GLIPR1L2 KRCC1 RAB43 DCUN1D5 KDM4D TRIM17 RRAS2 PDHA1 ZMAT4 UQCC1 MRPL58 GLT8D2 GPC6 EIF3B NBDY
Column: 7945884.f3.pdf-219-ENSG00000146858
Caption: Table S3: information for the RNA-seq of dBET57 in this study  Click here for additional data file

Genes (30): CAPNS1 NSDHL TMEM184C C17orf100 NKD1 UNC45A MOGS PUSL1 SSB PAOX PLAAT3 H3C6 NMT1 TMEM126A EMC8 FRRS1 SLC47A1 TUBGCP2 ABRACL ZNF487 SHROOM1 PLEKHF1 CREB1 NPIPA2 EMB SCAND1 PHOSPHO2 PHLPP1 LRRC47 FBXO43
Column: 7945884.f3.pdf-220-ENSG00000272431
Caption: Table S3: information for the RNA-seq of dBET57 in this study  Click here for additional data file

Genes (35): MICOS13 BTBD10 C19orf12 CAND2 ANKRD36 LRRC27 TMEM35B L3MBTL2 RBM43 BLOC1S3 RFXANK ARMCX3 MRPL9 MAPKAP1 SKAP2 TSFM SERF1A PM20D2 ROCK2 NUCB1 CCDC181 MFN2 GOLGA6L4 HES1 CTBP1 CCDC127 SIRT4 CUL7 IMPA2 OXA1L TMEM91 UPRT PKP4 HASPIN ERC1
Column: 7945884.f3.pdf-222-ENSG00000130943
Caption: Table S3: information for the RNA-seq of dBET57 in this study  Click here for additional data file

Genes (32): ELP1 BEX1 NKAP PRRT3 ENTPD1 OTULINL NSFL1C MUC1 H2AC20 NOTCH2NLA RHBDF1 OTUD5 MBD3 AK5 MROH8 SLC67A1 TMEM192 RAG1 B9D1 SF3A3 KDM3B CPLX2 SYCE1L ST6GALNAC2 WDR76 PHF3 GLTPD2 CDC123 TSTD1 CNNM2 NDUFB8 YIPF1
Column: 7945884.f3.pdf-223-ENSG00000244932
Caption: Table S3: information for the RNA-seq of dBET57 in this study  Click here for additional data file

Genes (29): OXSM KLHL26 NPHP1 ABHD14B TTC21A SURF2 COPA ABCB7 MDH2 ATP5MF-PTCD1 PPM1K ABITRAM MLLT11 DCPH1 SENP3 UTP11 RNF139 F8A3 CNOT7 LIN52 PTK2 RAB26 CCDC107 CLCN2 ZNF45 TAF4 BTBD9 KIF9 EOLA1
Column: 7945884.f3.pdf-224-ENSG00000256967
Caption: Table S3: information for the RNA-seq of dBET57 in this study  Click here for additional data file

Genes (34): LIN7B RDH5 SLC29A3 FASTKD2 COMMD2 FAM43A SNX13 ASPRV1 HACE1 YEATS4 ZMYM3 HNRNPR RAB10 DDX28 DDHD2 PPID PPP1R3C TMEM38B RXRB FKBP15 UBA7 RPGR ADAM8 NPIPB11 CBR3 ZBTB11 NDUFB7 TMEM31 ATP6V1H GNRHR MATR3 JAG1 SULT1A3 ZNF599
Column: 7945884.f3.pdf-225-ENSG00000228405
Caption: Table S3: information for the RNA-seq of dBET57 in this study  Click here for additional data file

Genes (29): EFCAB6 IDH3G KHK NOP10 EDRF1 ZNF569 ARID4B ARID3C TRMT61B MRPL32 BCL11B FCER1G PPP1R37 ATP6V0E2 SLC25A27 ABHD14A-ACY1 MTHFS SOHLH2 ALDH4A1 PTEN BCO2 SNAP47 XPNPEP1 RAB28 RTEL1 MBNL1 TRIM71 LAGE3 ALG11
Column: 7945884.f3.pdf-226-ENSG00000160326
Caption: Table S3: information for the RNA-seq of dBET57 in this study  Click here for additional data file

Genes (34): FAM76B IRGM MYADML2 CENPM BMP8B GALM CHPT1 NEK8 DLX1 DGKH RABGEF1 PPP3CA SRRT IKBKB TCP11L1 WDR6 EBAG9 CD58 TMEM255A PLA2G4B KLF11 COPS3 ZNHIT1 H3C13 ORMDL3 SNRPN NALF2 SPMIP3 NBPF10 PCBP4 SMDT1 LRRC45 SLC35C1 ATP5F1A
Column: 7945884.f3.pdf-229-ENSG00000196357
Caption: Table S3: information for the RNA-seq of dBET57 in this study  Click here for additional data file

Genes (32): DNAJC11 DNAI1 CYTH3 RPS6KB1 SNAP25 NACC1 COX18 GJC3 ACADS TTC39C MIS18A FUZ MFSD1 SAP30L AP2S1 KCNAB3 CLPX KDSR ZNF23 DNAJC4 ZFYVE26 SDC3 GIN1 MYO10 ZNF490 ZNF174 THOC7 E2F8 SPSB3 DENND3 COG5 EIF5B
Column: 7945884.f3.pdf-230-ENSG00000236342
Caption: Table S3: information for the RNA-seq of dBET57 in this study  Click here for additional data file

Genes (30): ANKLE2 CKLF SERPINB9 MRPL38 DALRD3 SLC24A1 TPCN1 RPP14 PGS1 PCDHB6 PIP4P1 SRPK3 RPAP3 PHLDB1 PCDHGA1 MTR FLCN DDX19B PSMB6 SH2D2A RBM27 DIAPH3 RAB27A TCTN2 MINDY4 FAM193A ORC5 SEH1L UBE2E3 CLEC4A
Column: 7945884.f3.pdf-231-ENSG00000198604
Caption: Table S3: information for the RNA-seq of dBET57 in this study  Click here for additional data file

Genes (31): MATN2 IKBIP UNC50 AKAP6 ZNF584 QNG1 SPRN VCPIP1 KRT10 GEMIN2 GPR108 NXN TRAPPC13 CRYL1 PSMG3 EXD3 NAA30 SUPT4H1 KIAA1671 ENOPH1 NRF1 CBLL1 CMC1 HOXC8 CSRNP1 NDUFA13 FANCE ENKD1 TMEM86B PTPN11 PLEKHM2
Column: 7945884.f3.pdf-232-ENSG00000280079
Caption: Table S3: information for the RNA-seq of dBET57 in this study  Click here for additional data file

Genes (30): TTC36 MLF1 KCNE2 PPP2R2D CNOT6 IMMP2L ZNF225 KCTD11 LPXN RTKN MGME1 C1QTNF3 AHCYL2 KMT5A DNAI4 ZFAND2B BRAP ANKDD1A TMEM81 TM9SF3 NAT10 FAAP24 PREB REXO4 ZNF862 ADAM32 CDIP1 MPG NAPRT ANO8
Column: 7945884.f3.pdf-233-ENSG00000212802
Caption: Table S3: information for the RNA-seq of dBET57 in this study  Click here for additional data file

Genes (31): SLC35D4 CYTL1 HSPG2 SKA3 STAP2 USP42 ZNRF1 CFAP20DC CADM3 GAL3ST4 NPW IGF2BP3 B9D2 TMEM248 PARVA DDX55 GNA13 GLT8D1 DOLPP1 TOPORS MASP2 GLB1L2 TIMM22 ITPRIP GNG2 DICER1 SH2B1 NPC2 DNM1 KIAA1143 SNX11
Column: 7945884.f3.pdf-234-ENSG00000272054
Caption: Table S3: information for the RNA-seq of dBET57 in this study  Click here for additional data file

Genes (29): MRPL27 ARHGAP45 RNASET2 MIX23 UTP15 ABCE1 ZNF486 EIPR1 TLCD4-RWDD3 NSRP1 PARM1 SRPX LZTR1 DAP NLGN4X DUSP19 PRICKLE4 TMEM205 NBN FBXO10 SLC46A1 RBCK1 MCEE SND1 PRH1 ANTXR1 THTPA PGD ADO
Column: 7945884.f3.pdf-235-ENSG00000260884
Caption: Table S3: information for the RNA-seq of dBET57 in this study  Click here for additional data file

Genes (32): USP2 MPPE1 STK11 PDGFRL HAPSTR1 GATB CHERP UQCRC2 ZNF552 LIAT1 PGM3 STAG3 AUTS2 POLR2J2 RPP21 GRIN3A ZSCAN22 QKI RNF215 RND1 FCHO1 SLC38A6 PPIL6 ZNF276 TMEM74 H3C7 RUSC2 TEX9 ZNF22 NIPBL STAT4 OARD1
Column: 7945884.f3.pdf-236-ENSG00000242299
Caption: Table S3: information for the RNA-seq of dBET57 in this study  Click here for additional data file

Genes (30): CDCA7L CORO6 MYCT1 FNTA ANO5 TEPSIN TANGO6 SOCS1 CCNH TECTA MORC4 DNAJB14 ZNF3 AGAP5 FXYD2 SPPL2A GARIN5A HPCA WNT3 ZNF500 STEEP1 STK11IP VPS16 CNOT10 MYSM1 TIMM23B ABCD1 RAB3IP NDUFA9 ATPAF2
Column: 7945884.f3.pdf-237-ENSG00000237149
Caption: Table S3: information for the RNA-seq of dBET57 in this study  Click here for additional data file

Genes (33): TMEM232 GTF2H2C NTN3 KCTD21 ALKBH5 LRRN1 LOC102723713 PSMD12 SURF6 XPA ZNF667 DDX10 COL16A1 PBXIP1 FUNDC1 MPDU1 FLVCR1 ZBTB45 CTSF GNG5 SSNA1 ANAPC13 ILF3 ADK RAB13 TRNAU1AP PHB1 EFNA4-EFNA3 DNTTIP1 KCTD14 LCMT1 LRRC73 PELP1
Column: 7945884.f3.pdf-238-ENSG00000115266
Caption: Table S3: information for the RNA-seq of dBET57 in this study  Click here for additional data file

Genes (32): AHSA1 CCAR1 DCAF6 HAS2 RASD1 ATP13A1 DYNC2LI1 AFG2B PHTF1 SLC25A12 GPR146 RNF38 TMPPE RTN2 CYFIP1 FAM228B KIF27 ILK THBS4 ULK2 INO80E VDR MIPEP NUDT8 SLC27A3 CLEC11A SPRED1 RASA3 DDTL MEIG1 HMGCLL1 SIMC1
Column: 7945884.f3.pdf-240-ENSG00000226167
Caption: Table S3: information for the RNA-seq of dBET57 in this study  Click here for additional data file

Genes (31): ZNF365 MT1F DGKD BTG3 SMYD5 TEX30 TTBK2 CCHCR1 PHAX PRSS27 AVL9 PCDHGA4 KATNA1 CALCB MGARP FAM32A IAH1 WDR33 QRICH1 TMEM253 BICC1 EFCAB13 NFATC3 ANTKMT MAP2K6 CYB561A3 B4GALNT1 UQCC5 ACTN2 SEMA4B HSF4
Column: 7945884.f3.pdf-243-ENSG00000225527
Caption: Table S3: information for the RNA-seq of dBET57 in this study  Click here for additional data file

Genes (35): CDHR2 WDR24 ZCCHC4 FBP2 NEU4 ZHX1 PLAAT1 SIRT5 RAD54L2 ANKMY1 TMEM269 C21orf140 APPL2 TPBGL TNFSF13B SCFD1 CROCC DDX18 COX10 ARFGAP3 METTL22 DCP1B PRC1 MAPDA IMMT TIMM29 INSIG2 ST8SIA4 TSPAN2 PHLDB3 KCTD2 SRGAP3 NICN1 PRR3 SETSIP
Column: 7945884.f3.pdf-248-ENSG00000230311
Caption: Table S3: information for the RNA-seq of dBET57 in this study  Click here for additional data file

Genes (29): STX4 FBXL4 ANKRD27 ZNF749 NUP42 IFNAR1 GLA CHRNB2 STK26 ARHGEF19 SNRNP48 LRRC69 KHDC1 SCP2 MTMR10 CAAP1 CNIH2 TRAF4 CCT6A HDAC4 MARVELD1 PALM2AKAP2 ZSCAN9 VPS45 DCLRE1A MGST1 SFMBT1 EGR2 HMG20A
Column: 7945884.f3.pdf-249-ENSG00000198301
Caption: Table S3: information for the RNA-seq of dBET57 in this study  Click here for additional data file

Genes (29): UXT CCT6B RNF34 CHST7 NHLRC2 TFAP2E THOC1 NBEAL1 SNRPD1 ZBTB46 P2RX4 SLC23A3 SLC6A17 MFSD8 BRIX1 MCOLN1 ZNF226 SIX3 ZNF70 ERLIN1 LRSAM1 ARSK GSC PRPF31 ZNF212 ZNF451 GNAS MROH1 PRKAB2
Column: 7945884.f3.pdf-258-ENSG00000273026
Caption: Table S3: information for the RNA-seq of dBET57 in this study  Click here for additional data file

Genes (29): ACADSB METTL2A OAZ3 WDTC1 PBX4 GNG7 GTF2H4 SDHAF2 ABCB9 MRPL50 ZNF687 ABCA7 CCDC43 BCL2L2-PABPN1 SMOX SERPINB8 FNDC5 HCFC2 GRM8 PURG KRT81 ZNF446 KDM6A URI1 TAFAZZIN PIK3CB HGS GPALPP1 CCDC66
Column: 7945884.f3.pdf-260-ENSG00000276665
Caption: Table S3: information for the RNA-seq of dBET57 in this study  Click here for additional data file

Genes (30): LAMA5 MED18 UBE2J2 TATDN2 CMSS1 RPS20 NKIRAS1 ZNF709 KIFAP3 MRPS18B GATAD1 SDHB AKAP19 TMEM11 ZNF223 TNPO2 DHX34 MOB3B ZNF672 CDKN2AIP MTNAP1 CCDC144A UNC5CL METRNL PDF IFI6 ZSCAN21 PEX10 MAGI2 CDK3
Column: 7945884.f3.pdf-266-ENSG00000068654
Caption: Table S3: information for the RNA-seq of dBET57 in this study  Click here for additional data file

Genes (29): PSMB7 ZNF329 TTC1 LSM10 OGDHL NUP62CL KAT7 AKTIP BRF2 DDX17 DSEL SPIN3 MRPL49 PIPOX BCAT2 FCHSD1 ZNF440 ZSWIM7 PUS7L AGER RNF8 GATM SEM1 SRRM2 BLOC1S2 NDUFS6 NOL9 UBE2G2 ATP9B
Column: 7945884.f3.pdf-268-ENSG00000198160
Caption: Table S3: information for the RNA-seq of dBET57 in this study  Click here for additional data file

Genes (30): SAAL1 PIK3C2B ZNF175 CDK4 BAG4 PRRT1 PPWD1 AHRR PARP16 BBOF1 TVP23C-CDRT4 CUZD1 PAQR6 CA5B PCDHGA7 CA13 RAB1A PSMG2 ZZEF1 WDR36 RNF224 ATAD3A PLEKHA1 MAMDC4 PCDHGA5 NIF3L1 NUP133 RUFY2 RGL4 AP1S3
Column: 7945884.f3.pdf-276-ENSG00000134954
Caption: Table S3: information for the RNA-seq of dBET57 in this study  Click here for additional data file

Genes (29): RPS6KA5 SLC2A4RG LIMS3 DDX39B NMT2 THAP8 ARMCX4 GIPC1 FAM217A ZNF511 LRRC37A2 SNX8 RPAIN SGSM2 RING1 IL17RA HSD17B7 FAM135B ENGASE CA14 DTWD1 ITGB3 ZNF182 ZNF34 MYH3 CCDC112 RIC1 ANKRD23 SERPINE1
Column: 7945884.f3.pdf-296-ENSG00000235084
Caption: Table S3: information for the RNA-seq of dBET57 in this study  Click here for additional data file

Paper: PMC9691391 (part 4 of 4)
